Source: Rummagene, which extracts columns of genes from supplementary tables. Genes are given as human symbols even where the study used another organism, and not in the table's order.

Genes (15): KLF14, L3MBTL1, SGCE, ZNF597, MKRN3, CPA4, PEG10, SNURF, ZNF331, MAGEL2, KCNQ1, NDN, ZIM2, COPG2, MEST
Column: gb-2011-12-3-r25.nxml--Gene
Caption: in these particular cell lines [32] based on extreme deviation from random X-inactivation. Using **5**  Genes not affected by treatmentGeneMARK1DISC1CYP27A1THNSL2PTPRGUPK1BFAM53AEVC-ANKHMOXD1DEC1DIP2CFRMD4AWDR51BPAX9DPF3WARSSV2BSLC13A5PITPNC1DSC3KATNAL2SIGLEC5LDOC1L

Genes (24): SV2B, PAX9, UPK1B, ANKH, EVC, SLC13A5, KATNAL2, MOXD1, RTL6, POC1B, DIP2C, FAM53A, DSC3, THNSL2, DPF3, BHLHE40, CYP27A1, FRMD4A, MARK1, PTPRG, SIGLEC5, PITPNC1, DISC1, WARS1
Column: gb-2011-12-3-r25.nxml--Unnamed_0

Genes (11): CDKN1C, PON1, DLX5, ASCL2, IGF2, NNAT, MCTS2, INS, TRPM5, DIRAS3, LRRTM1
Column: gb-2011-12-3-r25-S1.DOC-0-Gene
Caption: of the confirmed imprinted genes (32 of 44) in either lymphoblasts or fibroblasts (Table **1**)  Additional file 1Tables S1, S2, S3, and S4. Tables of loci not imprinted, uninformative loci or of loci used in the validation as well as a description of LCL and fibroblast samples  Click here for file

Genes (9): SNRPN, L3MBTL1, KCNQ1, GNAS, ZDBF2, ZNF597, PTPRB, RTL1, PEG10
Column: gb-2011-12-3-r25-S1.DOC-1-Gene

Genes (88): AXIN2, INPP4B, CEACAM4, CDH11, CHST3, KCNQ1, TTN, MTARC2, DGKI, CNIH3, THNSL2, COL23A1, CSMD1, SEPTIN10, DTNB, CLCN1, SLC28A2, RAMP1, PIEZO2, PTPN5, CYP7B1, ZFP28, SLFN5, NETO1, PTPRB, PXDN, SGCZ, MAP1B, SGCE, GRM8, NKAIN3, C11orf21, CCDC85A, GPR39, CADM1, OR13A1, ARHGAP44, MXRA7, ISX, NRG1, ZDBF2, ABCC9, PTGFRN, ASIC2, KIF16B, KLK3, SAMD12, FOCAD, SERPINA9, TMPRSS3, TMEM144, ZNF597, EYA2, HEPHL1, BHLHE40, PAX8, CNTNAP5, ZNF479, PLPP7, MAP3K7CL, HLA-B, UGT2A3, ENPP7, DLGAP2, RGS6, NBPF3, ASRGL1, CTNNA2, PLD5, SLCO1B3, TRIM71, FRMD4A, SLC16A9, PNMA8A, TBC1D4, RBFOX1, COLEC12, TMTC1, ALPK2, CA5A, GATA4, PLXDC2, TSPEAR, ZNF385D, MACROD2, NUDT12, ZNF331, PCBP3
Column: gb-2011-12-3-r25-S3.XLS-Table_S1-Table_S1_for_LCL
Caption: 2.9-fold threshold and were measured in at least two children. Altogether, out of the 22**3**  Additional file 3Tables S5 and S6. Candidate windows in LCLs and fibroblasts showing high allelic expression  Click here for file

Paper: PMC3129675
